Paper: PMC11228122
Gene lists read by software from the paper's tables and supplementary files (Rummagene). Names were converted to human gene symbols, whatever the organism studied; row order is not kept.

Column: mmc1.pdf-2-Gene_symbol
Genes (11): COL3A1, THBS1, BICC1, COL1A2, COL1A1, CFH, EFEMP1, HIF1A, CLDN11, FN1, PTX3
